Paper: PMC2441466
Gene lists read by software from the paper's tables and supplementary files (Rummagene). Names were converted to human gene symbols, whatever the organism studied; row order is not kept.

Column: gb-2008-9-5-r80.nxml--Gene
Caption: Those genes not regulated by estrogen nor classed as aging-associated (Table **3**)  Non-aging and non-estrogen-associated probe sets that are differentially expressed in wounds from elderly compared to young subjectsDDX3YN54942TCHHIL1F9FLJ22662ARL5ACYorf15BALDH1A3TMPRSS11DPCDH21LOC339047
Genes (7): ALDH1A3 ARL5A CDHR1 DDX3Y IL36G TCHH TMPRSS11D
